Paper: PMC13012266
Gene lists read by software from the paper's tables and supplementary files (Rummagene). Names were converted to human gene symbols, whatever the organism studied; row order is not kept.

Column: v1.xml-Table_1-GeneCards_Symbol
Genes (7): RELA IKBKB TRAF6 HMGB1 TBK1 MYD88 IKBKG

Column: v1.xml-Table_2-GeneCards_Symbol
Genes (12): MEF2A FOXC1 ZNF354C STAT1 FOXL1 SPIB YY1 HOXA5 GATA3 GATA2 FOXA1 SRF
